Paper: PMC3641036
Source: Rummagene, which extracts columns of genes from supplementary tables. Genes are given as human symbols even where the study used another organism, and not in the table's order.

Column: pone.0061352.s007.xls-Sheet1-Unnamed_4
Caption: List of 246 probes representing amputation-specific genes that were selected by two-way ANOVA analysis. Probe name: name of the oligo-nucleotide spotted on the microarray (sequence accessible at GEO), Target name: name of he target where the prefixes “a.” and “s.” distinguish between different strands of the contig, Contig name: name of the contig (sequence accessible at http://est.age.mpg.de), Cluster (expression) K = 5: Clusters depicted in Figure 4, Cluster (-log10 p-value) K = 11: Clusters depicted in Figure 7, Cluster (limb bud expression): Clusters depicted in Figure 9, Correlation coefficient: correlation coefficient between the probes for the same target. Probes highlighted in italicized print target the antisense-strand of the annotated gene.(XLS)  Click here for additional data file
Genes (88): TCAF1 PSCA HNRNPC RCC1 MSX1 SMARCD1 CNFN GP2 HOXA13 COX7A2 SKAP2 IFRD1 PFDN2 MGST2 SHH LMO3 TOMM6 KRT6A TMT1A RPL6 SLC35A3 ANKRD1 RBM4B RAB21 HOXD10 ENPP2 FGF8 ST8SIA2 NQO1 ILF3 HOXD13 FETUB KRT8 HNRNPL NUDT5 DSG4 HOXC8 HOXA9 SLC25A5 FCGBP HNRNPA0 UMOD ETV4 SERPINB10 ANXA5 H3-3A WNT5A MUC2 PRDX5 TWIST1 KMT5A ZIC5 SET HMGB3 TECTA CACNG1 WFDC3 MYL6 SH3BGRL3 PCK2 CA5B KCNE1 APEX1 KRT10 MSX2 ACADL FABP2 CCDC51 S100P RPL13 KRT14 SLC25A3 ALDH1A1 HOXB9 PRMT1 CAT HOXB13 ECM1 KRT12 ARPP19 BANF1 RARG TGM5 PRB2 FABP3 HSD17B10 AKAP8L PMM2

Column: pone.0061352.s010.xls-Sheet1-Unnamed_1
Caption: Comparison of the amputation-specific/-enriched genes with the published gene sets identified by comparative gene expression profiling of limb regeneration. All gene sets were compared via the associated human homolog RefSeq IDs. Column D indicates genes that were also found in the list of 173 genes (corresponding to 371 probe sets) up-regulated at either 5 days or 14 days after injury in [8]. Column E indicates genes that were found in a list of 110 genes that were up-regulated in inervated relative to denervated limbs at either 5 days or 14 days after amputation in [8]. Column F indicates genes that were found in a list of 377 genes (corresponding to 571 probe sets) that were up-regulated in an amputated limb relative to the uninjured limb and also relative to a flank skin injury [10]. Column G indicates genes that were found in the list of 58 genes (corresponding to 195 probes) that were up-regulated in a regenerative epidermis relative to a non-regenerative epidermis [9].(XLS)  Click here for additional data file
Genes (110): FABP2 ECM1 RPL6 ANKRD1 TGM1 SLC25A3 APEX1 HNRNPA0 CA5B FGF8 NUDT5 TGM3 HNRNPL SKAP2 RCC1 TGM5 PLBD1 KRT17 EMP1 TOMM6 MMP9 TMT1A FCGBP KRT8 MMP10 WFDC3 ETV4 ILF3 MGST2 TGM6 H3-3A MMP1 BANF1 CNFN MSX2 KRT5 PFDN2 RBM4B ARPP19 HOXC8 SERPINB10 SH3BGRL3 TWIST1 KLF2 FETUB WNT5B BAMBI DSG4 DYNC1I1 GP2 CAT HOXB13 ANXA5 HNRNPC MUC2 DNASE1L3 AKAP8L MMP8 MYL6 SMARCD1 COX7A2 CCDC51 PRDX5 SHH WNT5A NQO1 ALDH1A1 MMP13 ZIC5 HSD17B10 KRT12 PCK2 NOX4 KRT14 MSX1 UMOD WFDC8 KRT10 ELANE HPX TCAF1 SET RARG PSCA S100A12 S100A1 SELENOT SLC25A5 PRB2 S100P KMT5A VTN LHX2 PMM2 RAB21 ST8SIA2 RPL13 LMO3 DUSP5 HOXA9 GAD1 CACNG1 DSG1 TECTA IFRD1 HOXA13 ENPP2 ACADL SLC35A3 KCNE1

Column: pone.0061352.s008.xls-Sheet1-Unnamed_4
Caption: List of 173 probes representing amputation-enriched genes that were selected by the pairwise comparison. Probe name: name of the oligo-nucleotide spotted on the microarray (sequence accessible at GEO), Target name: name of the target where the prefixes “a.” and “s.” distinguish between different strands of the contig, Contig name: name of the contig (sequence accessible at http://est.age.mpg.de), Cluster (limb bud expression): Clusters depicted in Figure 9, Correlation coefficient: correlation coefficient between the probes for the same target. Probes highlighted in italicized print target the antisense-strand of the annotated gene.(XLS)  Click here for additional data file
Genes (42): MMP9 MSX1 FABP2 BAMBI FCGBP MMP10 KRT12 NOX4 MSX2 KRT5 TGM3 KLF2 VTN KRT6A TGM5 HOXC13 S100A1 PSCA MMP1 CNFN DUSP5 PLBD1 UMOD MMP8 S100A12 TGM6 WNT5A DSG4 EMP1 WNT5B WFDC8 TGM1 DYNC1I1 LHX2 HPX WFDC3 MMP13 ELANE DSG1 GAD1 DNASE1L3 KRT17
